Paper: PMC5248564
Gene lists read by software from the paper's tables and supplementary files (Rummagene). Names were converted to human gene symbols, whatever the organism studied; row order is not kept.

Column: medscimonit-23-172.nxml--Gene_symbol
Caption: the cut-off criteria. The top 15 significantly upregulated and downregulated genes are listed in **Table 2**  Differentially expressed genes in lung SCCUp-regulation (top15)HOXC13HOXD13KRT31HOXD11ZIC5AKR1B15RAET1LKRTAP4-1GNGT1DLX6C12orf56SYT14PITX2DSG3PGLYRP3Down-regulation (top 15)LOC149620CYP1A2CAV3OTCCLDN18LOC572558LCN6GUCA2AGP9OR6K3CELA2BHBMAGERRXFP2ACSM2A
Genes (28): ACSM2A, AGER, AKR1B15, C12orf56, CAV3, CELA2B, CLDN18, CYP1A2, DLX6, DSG3, GNGT1, GP9, GUCA2A, HBM, HOXC13, HOXD11, HOXD13, KRT31, KRTAP4-1, LCN6, OR6K3, OTC, PGLYRP3, PITX2, RAET1L, RXFP2, SYT14, ZIC5

Column: medscimonit-23-172.nxml--TFs
Genes (10): BRCA1, EGR1, ELF5, FOXD1, HOXA5, KLF5, NFATC2, NFIC, NR4A2, ZEB1
